Paper: PMC7003348
Gene lists read by software from the paper's tables and supplementary files (Rummagene). Names were converted to human gene symbols, whatever the organism studied; row order is not kept.

Column: 12885_2020_6597_MOESM4_ESM.docx-0-ABL1
Caption: line TKIs at the time of tissue and plasma collection (Fig. 2, Additional file **4**)  Additional file 4: Table S4. Correlation of KIT/PDGFRA genotype between tissue and plasma
Genes (11): CTNNB1, EGFR, CSF1R, APC, ALK, AKT1, CDKN2A, CDH1, AKT2, AKT3, BRAF

Column: 12885_2020_6597_MOESM4_ESM.docx-0-ERBB2
Caption: line TKIs at the time of tissue and plasma collection (Fig. 2, Additional file **4**)  Additional file 4: Table S4. Correlation of KIT/PDGFRA genotype between tissue and plasma
Genes (11): FGFR3, GNA11, ESR1, ERBB3, FGFR2, FGFR1, GATA1, GNAQ, GNAS, FLT3, FBXW7

Column: 12885_2020_6597_MOESM4_ESM.docx-0-HRAS
Caption: line TKIs at the time of tissue and plasma collection (Fig. 2, Additional file **4**)  Additional file 4: Table S4. Correlation of KIT/PDGFRA genotype between tissue and plasma
Genes (11): MAP2K1, JAK1, JAK3, KRAS, MPL, IDH1, MLH1, MAG, KIT, IDH2, MET

Column: 12885_2020_6597_MOESM4_ESM.docx-0-MSH6
Caption: line TKIs at the time of tissue and plasma collection (Fig. 2, Additional file **4**)  Additional file 4: Table S4. Correlation of KIT/PDGFRA genotype between tissue and plasma
Genes (11): PIK3R5, PIK3CA, NF2, PDGFRA, NOTCH1, NF1, PIK3R1, MTOR, MYC, NOTCH4, NRAS

Column: 12885_2020_6597_MOESM4_ESM.docx-0-PTEN
Caption: line TKIs at the time of tissue and plasma collection (Fig. 2, Additional file **4**)  Additional file 4: Table S4. Correlation of KIT/PDGFRA genotype between tissue and plasma
Genes (9): SMAD4, TSC2, VHL, RB1, RUNX1, TSC1, SRC, RET, STK11
